Source: Rummagene, which extracts columns of genes from supplementary tables. Genes are given as human symbols even where the study used another organism, and not in the table's order.

Genes (1958): A2M, AAAS, AAK1, AAR2, AARS1, AARS2, AASS, ABCB10, ABCC1, ABCD1, ABCD3, ABCE1, ABCF1, ABCF2, ABCG1, ABHD17B, ABL1, ABL2, ACACA, ACAD10, ACAD11, ACAD8, ACADM, ACADS, ACADVL, ACAP1, ACAT1, ACIN1, ACLY, ACO2, ACOT8, ACOX1, ACP1, ACSF3, ACSL3, ACTL6A, ACTN1, ACTN4, ACTR1A, ACTR2, ACTR3, ACTR8, ACVR1, ACVR1B, ACVR2A, ACVR2B, ADA, ADAR, ADCK1, ADCK5, ADD1, ADH5, ADISSP, ADK, ADSS2, AEBP1, AFF1, AFF2, AFF3, AFF4, AFG2A, AFG2B, AFG3L2, AFP, AGK, AGPAT5, AGTPBP1, AHCTF1, AHCY, AHNAK, AHSA1, AHSG, AIFM1, AIMP1, AIMP2, AIP, AK2, AKAP11, AKAP8L, AKT1, AKT2, ALB, ALDH18A1, ALDH1A1, ALDH1A2, ALDH1B1, ALDH3A2, ALDH5A1, ALDH9A1, ALDOA, ALG1, ALYREF, AMFR, ANAPC1, ANAPC10, ANAPC4, ANAPC5, ANAPC7, ANKRD28, ANKRD44, ANO6, ANP32A, ANP32B, ANP32E, ANXA1, ANXA2, ANXA6, AP1G1, AP1G2, AP1M1, AP1S1, AP2M1, AP2S1, AP3B1, AP3D1, AP5B1, APEH, APEX1, APOA1, APOB, APOL2, APRT, AQR, ARAF, ARCN1, ARF4, ARFGEF1, ARFGEF2, ARG1, ARHGDIB, ARHGEF1, ARHGEF18, ARHGEF2, ARID1A, ARID2, ARK2N, ARL1, ARL4C, ARL8B, ARPC5, ASH2L, ASMTL, ASNS, ATAD2, ATAD3A, ATAD5, ATF6B, ATIC, ATL3, ATM, ATP1A1, ATP2A2, ATP2A3, ATP2B4, ATP2C1, ATP5F1A, ATP5F1B, ATP5F1C, ATP5ME, ATP5MF, ATP5MG, ATP5PB, ATP5PD, ATP5PO, ATP6V1A, ATP6V1B2, ATP6V1H, ATR, ATRX, ATXN10, AUP1, AURKA, AURKB, AURKC, AZGP1, AZI2, BAG2, BAZ1B, BBS2, BCAS2, BCCIP, BCKDHA, BCKDHB, BCL11B, BDH1, BLK, BLMH, BLVRB, BMP2K, BMPR1A, BMPR2, BMS1, BNIP2, BOP1, BPTF, BRAF, BRCC3, BRD2, BRD3, BRD4, BRSK1, BRSK2, BSG, BTAF1, BTK, BUB1, BUB3, BUD31, C1QBP, C2CD5, C3, CAB39, CABLES1, CABLES2, CACYBP, CAD, CALCOCO2, CALML5, CALR, CALU, CAMK1D, CAMK2D, CAMK2G, CAMK4, CAMKK2, CAND1, CAND2, CANX, CAP1, CAPN1, CAPNS1, CAPZA1, CAPZB, CARM1, CARMIL2, CASP14, CAT, CBFB, CBX4, CCAR2, CCDC106, CCDC47, CCNA2, CCNB1, CCNB2, CCNC, CCNE1, CCNE2, CCNH, CCNI, CCNJL, CCNK, CCNL1, CCNQ, CCNT1, CCNT2, CCT2, CCT3, CCT4, CCT5, CCT6A, CCT7, CCT8, CD2BP2, CD3D, CD3E, CD4, CD5, CDC123, CDC16, CDC23, CDC27, CDC37, CDC40, CDC42, CDC42BPA, CDC42BPG, CDC45, CDC5L, CDC7, CDC73, CDIPT, CDK1, CDK10, CDK12, CDK13, CDK16, CDK17, CDK18, CDK19, CDK2, CDK4, CDK5, CDK6, CDK7, CDK8, CDK9, CDKAL1, CDKL5, CDSN, CELF1, CEP192, CEP78, CEP97, CETN3, CFAP20, CFAP97, CFL1, CHD1, CHD1L, CHD4, CHEK1, CHEK2, CHI3L2, CHP1, CHTF18, CHUK, CIAO1, CILK1, CISD1, CISD3, CIT, CKS2, CLIC1, CLK1, CLK2, CLK3, CLK4, CLPB, CLPTM1L, CLPX, CLTC, CMSS1, CNN2, CNOT1, CNOT8, CNP, COG1, COG3, COPA, COPB1, COPB2, COPG1, COPG2, COPS5, COPS6, COPZ1, COQ5, COQ8A, COQ8B, CORO1A, COX4I1, CPNE1, CPOX, CPS1, CPSF1, CPSF3, CPT1A, CPVL, CRAMP1, CRNKL1, CRYBG1, CS, CSE1L, CSK, CSN1S1, CSNK1A1, CSNK1D, CSNK1E, CSNK1G1, CSNK1G2, CSNK1G3, CSNK2A1, CSNK2A2, CSNK2B, CSRP1, CSTA, CTBP1, CTCF, CTDSPL2, CTPS1, CTR9, CTSA, CTSB, CTSC, CTSD, CTSG, CUL1, CUL2, CUL4A, CUL5, CUL9, CWC22, CXCR4, CXXC1, CYB5R3, CYFIP2, DAAM1, DAP3, DAPK3, DARS1, DAXX, DAZAP1, DBF4, DCAF5, DCAF7, DCAF8, DCK, DCTN1, DCTN2, DCTPP1, DCXR, DDB1, DDOST, DDR1, DDX1, DDX10, DDX17, DDX24, DDX39A, DDX41, DDX5, DDX54, DDX6, DECR1, DECR2, DEF6, DEK, DENND6A, DGKA, DGKE, DHCR24, DHCR7, DHPS, DHRS4, DHRS7, DHRS7B, DHX15, DHX30, DHX35, DHX38, DHX9, DIAPH1, DIMT1, DKC1, DLAT, DMAP1, DNAAF5, DNAJA1, DNAJA2, DNAJA3, DNAJB1, DNAJB11, DNAJB14, DNAJB6, DNAJC10, DNAJC13, DNAJC16, DNAJC7, DNAJC9, DNM1L, DNM2, DNPEP, DNTT, DOCK10, DOCK2, DOP1B, DPM1, DPYSL2, DRG1, DSC1, DSC3, DSG1, DSP, DSTN, DSTYK, DTWD2, DUT, DYNC1H1, DYNC1I2, DYNC1LI1, DYNC1LI2, DYNC2I2, DYRK1A, DYRK1B, DYRK2, DYRK3, E2F6, EBNA1BP2, ECH1, ECHDC1, ECI2, ECM1, EDEM1, EDEM3, EEF1D, EEF1G, EEF2, EFCAB14, EFTUD2, EHD4, EHMT2, EI24, EIF2AK1, EIF2AK2, EIF2AK3, EIF2AK4, EIF2B3, EIF2B4, EIF2S1, EIF2S2, EIF3A, EIF3B, EIF3D, EIF3E, EIF3F, EIF3H, EIF3I, EIF3J, EIF3K, EIF3L, EIF3M, EIF4A1, EIF4A3, EIF4E, EIF4G1, EIF4H, EIF5B, EIPR1, ELAC2, ELAVL1, ELOB, ELOC, ELOVL5, ELP1, ELP2, ELP3, EMSY, ENO1, EP400, EPB41L2, EPHA1, EPHA3, EPHB2, EPHB6, EPHX2, EPRS1, ERAL1, ERAP1, ERAP2, ERCC2, ERGIC1, ERH, ERLEC1, ERLIN1, ERLIN2, ERN1, ESYT1, ESYT2, ETF1, ETFA, ETFB, EXOC2, EXOC3, EXOC4, EXOSC9, EZR, FABP5, FADS1, FADS2, FAF2, FAM110C, FAM117A, FAM117B, FAM120A, FAM120C, FAM222A, FAM222B, FAM53C, FANCD2, FANCI, FAR1, FARSA, FARSB, FASN, FASTKD1, FAT1, FBL, FBXO22, FBXO3, FDFT1, FDPS, FECH, FER, FERMT3, FGFR1, FGFR3, FGR, FIBP, FIG4, FIP1L1, FKBP4, FKBP8, FLG, FLG2, FLII, FLNA, FLNB, FLT1, FMNL1, FN3KRP, FPGS, FRK, FRYL, FSCN1, FUBP1, FYN, G3BP1, G6PD, GAK, GALK1, GANAB, GAPDH, GAPVD1, GARS1, GART, GATAD2A, GBF1, GCAT, GCDH, GCN1, GDI2, GEMIN4, GFRA1, GGCT, GID8, GIMAP5, GLCCI1, GLG1, GLO1, GLRX3, GLUL, GMCL1, GMDS, GNA11, GNAI2, GNAQ, GNAS, GNB1, GNG2, GNL1, GNL3, GOLGA3, GOT2, GPAT4, GPATCH8, GPI, GPN3, GRAMD1A, GRK2, GRK3, GRK6, GRWD1, GSK3A, GSK3B, GSKIP, GSTO1, GSTP1, GTF2I, GTF3C1, GTF3C3, GTF3C5, GTPBP4, GYS1, H4C1, HACD3, HADH, HADHA, HADHB, HAGH, HAGHL, HAL, HASPIN, HAT1, HAUS5, HAX1, HBA1, HCFC1, HDAC1, HDAC10, HDAC2, HDAC6, HDGF, HDGFL2, HDHD3, HDHD5, HEATR1, HEBP1, HELLS, HERC2, HEXIM1, HINT1, HINT2, HIPK1, HIPK2, HIPK3, HIRIP3, HJURP, HK1, HK2, HLA-A, HLA-C, HLTF, HM13, HMGB1, HMGB2, HNRNPA0, HNRNPA2B1, HNRNPA3, HNRNPAB, HNRNPC, HNRNPD, HNRNPDL, HNRNPF, HNRNPH1, HNRNPH2, HNRNPH3, HNRNPK, HNRNPL, HNRNPM, HNRNPR, HNRNPU, HNRNPUL1, HNRNPUL2, HOOK3, HRNR, HS2ST1, HSD17B10, HSD17B11, HSD17B12, HSD17B4, HSD17B7, HSP90AA1, HSP90AB1, HSP90B1, HSPA4, HSPA5, HSPA8, HSPA9, HSPB1, HSPD1, HSPH1, HTT, HUWE1, HVCN1, HYOU1, IARS1, IARS2, ICMT, IDE, IDH2, IDH3A, IDH3B, IDH3G, IFI16, IFT122, IFT140, IGBP1, IGF1R, IGF2R, IGLL1, IKBKB, IKBKE, IL2RG, ILF3, ILK, IMMT, IMP3, INO80E, INSR, INTS1, INTS11, INTS12, INTS2, INTS3, INTS4, INTS7, INTS8, IPMK, IPO11, IPO13, IPO4, IPO5, IPO7, IPO8, IPO9, IQGAP1, IQGAP2, IRAK1, IRAK4, ISG15, ISOC1, ISOC2, ITGA4, ITGAL, ITGB2, ITK, ITM2A, ITPR2, IVNS1ABP, IWS1, JAK1, JAK2, JAK3, JMJD6, JUP, KARS1, KAT7, KAT8, KDM1A, KEAP1, KHSRP, KIAA0232, KIF11, KIF14, KIT, KLHL22, KLHL23, KLHL25, KLK7, KMT2A, KNL1, KNTC1, KPLCE, KPNA1, KPNA2, KPNA3, KPNA6, KPNB1, KPRP, KRR1, KRT1, KRT10, KRT13, KRT14, KRT16, KRT17, KRT18, KRT2, KRT4, KRT5, KRT6A, KRT6B, KRT7, KRT77, KRT78, KRT8, KRT80, KRT9, KSR1, KSR2, KTN1, KYAT3, KYNU, L2HGDH, LACTB2, LAMP2, LARS1, LAS1L, LATS1, LATS2, LCK, LCP1, LDHA, LDHB, LDLR, LEO1, LETM1, LGALS3BP, LGALS7, LGALS9, LIMK1, LIMK2, LIMS1, LLGL1, LMAN1, LMNA, LMNB1, LNPEP, LORICRIN, LPCAT1, LPCAT3, LPCAT4, LRBA, LRPPRC, LRRC59, LTA4H, LTF, LTN1, LYZ, MACF1, MAD1L1, MAD2L1, MADD, MAEA, MAGED1, MAGED2, MAGT1, MAIP1, MAP1A, MAP1S, MAP2K1, MAP2K2, MAP2K3, MAP2K4, MAP2K5, MAP2K6, MAP2K7, MAP3K1, MAP3K10, MAP3K11, MAP3K12, MAP3K2, MAP3K20, MAP3K21, MAP3K3, MAP3K4, MAP3K5, MAP3K7, MAP3K9, MAP4K1, MAP4K2, MAP4K3, MAP4K4, MAP4K5, MAP7D1, MAPK1, MAPK11, MAPK14, MAPK3, MAPK6, MAPK7, MAPK8, MAPK9, MAPKAPK3, MAPKAPK5, MAPKBP1, MARK2, MARK3, MARK4, MARS1, MAST1, MAST3, MAST4, MASTL, MAT2B, MATR3, MBOAT7, MCM2, MCM3, MCM3AP, MCM4, MCM5, MCM6, MCM7, MCRS1, MDH1, MDH2, MDN1, MED12, MED16, MED23, MED24, MELK, MERTK, MFAP1, MIF, MINK1, MKI67, MKNK1, MKNK2, MLF2, MLH1, MLLT11, MLST8, MMS19, MMS22L, MNAT1, MOB2, MOCS1, MON2, MOV10, MPHOSPH8, MPP1, MRPL21, MRPL23, MRPL24, MRPL37, MRPL47, MRPS10, MRPS15, MRPS18B, MRPS2, MRPS21, MRPS22, MRPS23, MRPS25, MRPS26, MRPS27, MRPS28, MRPS34, MRPS35, MRPS7, MRPS9, MSH6, MSI2, MSL2, MSN, MTA1, MTA2, MTCH2, MTHFD1, MTHFD2, MTOR, MTPAP, MTR, MTREX, MYBBP1A, MYCBP2, MYD88, MYEF2, MYH10, MYH9, MYL6, MYLK, MYO18A, MYO1G, MYO7B, MYO9B, NACA, NADSYN1, NAF1, NAGK, NAMPT, NAP1L1, NAP1L4, NAT10, NBEAL2, NCAPD2, NCAPD3, NCAPG, NCAPG2, NCBP1, NCCRP1, NCKAP1L, NCLN, NCSTN, NDUFA13, NDUFA5, NDUFA6, NDUFA8, NDUFA9, NDUFAF3, NDUFS1, NDUFS2, NDUFS3, NDUFS7, NDUFS8, NDUFV1, NEB, NEIL3, NEK1, NEK2, NEK3, NEK4, NEK5, NEK6, NEK7, NEK9, NEU1, NEU3, NF1, NFRKB, NFXL1, NIBAN2, NIFK, NIPSNAP1, NISCH, NLK, NLRC3, NLRX1, NME4, NME7, NMRAL1, NNT, NOC2L, NOL9, NOLC1, NOM1, NONO, NOP56, NOP58, NPEPPS, NPM1, NPM3, NQO1, NQO2, NRDE2, NSF, NSUN2, NSUN4, NSUN5, NT5DC2, NTPCR, NTRK1, NUBP1, NUBP2, NUBPL, NUCLEOLIN, NUDC, NUDT1, NUDT14, NUMA1, NUP107, NUP133, NUP160, NUP188, NUP205, NUP210, NUP43, NUP54, NUP85, NUP93, NUP98, NXF1, OAS2, OAT, OCIAD2, OGT, ORC5, OSBPL3, OSBPL8, OSGEP, OXSR1, P4HA1, P4HB, PA2G4, PABPC1, PABPC4, PAF1, PAICS, PAK2, PAK4, PAK6, PARK7, PARP1, PARP10, PARP14, PARP16, PARVG, PASK, PCBP1, PCBP2, PCGF3, PCGF5, PCID2, PCK2, PCNA, PDCD10, PDCD6, PDCD6IP, PDE12, PDE6D, PDE7A, PDGFRB, PDHA1, PDHB, PDIA3, PDIA6, PDIK1L, PDPK1, PDPR, PDS5A, PDS5B, PDXDC1, PDXK, PELO, PELP1, PES1, PEX1, PEX3, PEX6, PFAS, PFDN2, PFDN6, PFKL, PFKM, PFKP, PFN1, PGAM5, PGD, PGK1, PGM2L1, PGM3, PHB1, PHB2, PHGDH, PHKA2, PHKB, PHKG1, PHKG2, PI4K2A, PI4K2B, PI4KA, PIGK, PIGU, PIGX, PIK3C2B, PIK3C3, PIK3R4, PIKFYVE, PIM1, PIM2, PIM3, PIP, PIP4K2A, PIP4K2B, PIP4K2C, PIP4P1, PKM, PKMYT1, PKN1, PKN2, PKN3, PKP1, PLAA, PLCG1, PLEC, PLEKHG4, PLK1, PLK3, PLK4, PLRG1, PMS1, PNN, PNP, PNPLA6, PNPT1, POF1B, POLD1, POLD3, POLG, POLR1C, POLR2A, POLR2B, POLR2C, POLR2H, POLRMT, PPA1, PPAN, PPIA, PPIB, PPIE, PPIG, PPIH, PPIL1, PPL, PPM1G, PPP1CA, PPP1CB, PPP1CC, PPP1R7, PPP2R1A, PPP2R2A, PPP2R5D, PPP4C, PPP4R2, PPP4R3A, PPP4R3B, PPP5C, PPP6C, PPP6R1, PPP6R3, PPT1, PPTC7, PRDX1, PRDX2, PRDX3, PRDX4, PRDX6, PRKAA1, PRKAB1, PRKAB2, PRKACA, PRKACB, PRKAG1, PRKAG2, PRKAR1A, PRKAR1B, PRKAR2A, PRKAR2B, PRKCA, PRKCB, PRKCD, PRKCE, PRKCG, PRKCH, PRKCQ, PRKD2, PRKD3, PRKDC, PRKG2, PRKX, PRMT1, PRMT5, PRP4K, PRPF19, PRPF3, PRPF31, PRPF38A, PRPF39, PRPF4, PRPF40A, PRPF6, PRPF8, PRPS2, PRPSAP1, PRSS3, PSAP, PSAT1, PSMA1, PSMA2, PSMA3, PSMA4, PSMA5, PSMA6, PSMA7, PSMB1, PSMB2, PSMB3, PSMB4, PSMB5, PSMB6, PSMB8, PSMC1, PSMC2, PSMC3, PSMC4, PSMC5, PSMC6, PSMD1, PSMD11, PSMD12, PSMD13, PSMD2, PSMD3, PSMD4, PSMD5, PSMD6, PSMD7, PSMD8, PSME1, PSME3, PSTPIP1, PTBP1, PTCD3, PTDSS1, PTGES3, PTK2, PTK2B, PTPRC, PTPRE, PXK, PYCR1, QARS1, QTRT2, RAB10, RAB14, RAB18, RAB1A, RAB1B, RAB21, RAB2A, RAB4B, RAB5C, RAB6A, RAB7A, RABGGTA, RABL3, RAC1, RAC2, RACK1, RAD17, RAD21, RAD51D, RAF1, RALY, RAN, RANBP1, RANBP2, RANBP6, RANBP9, RAP1GDS1, RARS1, RARS2, RASAL3, RASGRP1, RASSF2, RASSF4, RASSF5, RAVER1, RB1, RBBP4, RBBP5, RBBP7, RBL2, RBM14, RBM17, RBM22, RBM39, RBM8A, RBX1, RCC2, RCN2, RDH11, RDX, RECQL4, RER1, RFC1, RFC2, RFC3, RFC4, RFC5, RGS3, RHBDD2, RHOG, RHOH, RHOT1, RHOT2, RICTOR, RIF1, RING1, RIOK1, RIOK2, RIPK3, RMND5A, RNF169, RNF2, RNF213, RNGTT, RNH1, RO60, ROCK1, ROCK2, RPA1, RPAP1, RPL10, RPL11, RPL12, RPL18A, RPL22, RPL23, RPL23A, RPL24, RPL30, RPL4, RPL5, RPL6, RPL7, RPL7A, RPL8, RPLP0, RPLP2, RPN1, RPN2, RPS11, RPS12, RPS13, RPS14, RPS15A, RPS16, RPS17, RPS18, RPS19, RPS2, RPS20, RPS21, RPS23, RPS24, RPS25, RPS27A, RPS28, RPS3, RPS3A, RPS4X, RPS5, RPS6, RPS6KA1, RPS6KA2, RPS6KA3, RPS6KA4, RPS6KA5, RPS6KB1, RPS6KC1, RPS8, RPS9, RPSA, RPTOR, RRM1, RRM2, RRP15, RRP1B, RSBN1, RSU1, RTCB, RTF1, RTN4, RTTN, RUNX1, RUVBL1, RUVBL2, S100A8, S100A9, SAAL1, SACK1D, SACK1G, SACK1H, SAP18, SAP30BP, SARAF, SARNP, SARS1, SART3, SBF1, SBK1, SBSN, SCAI, SCAMP3, SCCPDH, SDF4, SDHA, SEC13, SEC16A, SEC22B, SEC24C, SEC61A1, SEL1L, SELENBP1, SELENOF, SEPTIN1, SEPTIN7, SEPTIN9, SERPINA1, SERPINA12, SERPINB12, SERPINB3, SERPINB5, SERPINB6, SETD1A, SF3A1, SF3A2, SF3B1, SF3B2, SF3B3, SF3B5, SFPQ, SFXN1, SFXN2, SFXN3, SFXN4, SGK3, SGPL1, SHCBP1, SHMT2, SIK2, SIK3, SIN3A, SKIC3, SKIC8, SKP1, SKP2, SLC16A1, SLC1A5, SLC25A1, SLC25A10, SLC25A11, SLC25A12, SLC25A13, SLC25A19, SLC25A22, SLC25A25, SLC25A3, SLC25A4, SLC25A40, SLC25A5, SLC25A6, SLC27A4, SLC2A1, SLC3A2, SLC4A4, SLC7A5, SLFN5, SLK, SMARCA4, SMARCA5, SMARCAD1, SMARCB1, SMARCC1, SMARCD1, SMARCD2, SMARCE1, SMC1A, SMC2, SMC3, SMC4, SMC5, SMU1, SMYD3, SND1, SNRK, SNRNP200, SNRNP40, SNRNP70, SNRPA, SNRPA1, SNRPC, SNRPD1, SNRPD2, SNRPD3, SNRPE, SNRPF, SNU13, SNW1, SOAT1, SOD1, SON, SORD, SORT1, SPCS2, SPCS3, SPG11, SPINT1, SPOUT1, SPTAN1, SPTBN1, SPTLC1, SPTLC2, SQOR, SRC, SRCAP, SRFBP1, SRM, SRP14, SRP68, SRP72, SRP9, SRPK1, SRPK2, SRPRB, SRRM2, SRRT, SRSF1, SRSF2, SRSF3, SRSF4, SRSF5, SRSF6, SRSF7, SRSF9, SSBP1, SSR1, SSR4, SSRP1, STAU1, STAU2, STIM1, STIP1, STK10, STK11, STK11IP, STK16, STK17A, STK17B, STK25, STK26, STK3, STK32B, STK33, STK35, STK36, STK38, STK38L, STK39, STK4, STOML2, STRADA, STRADB, STT3A, STT3B, SUB1, SUCLA2, SUCLG1, SUCLG2, SUGP2, SUPT16H, SUPT6H, SURF1, SURF4, SV2A, SYK, SYNCRIP, TAF1A, TAF1B, TAF1C, TAF1D, TAGLN2, TANGO6, TANK, TAOK1, TAOK2, TAOK3, TAP1, TAP2, TARBP1, TARDBP, TARS1, TARS2, TASOR, TBC1D15, TBC1D17, TBC1D5, TBC1D7, TBCD, TBK1, TBKBP1, TBL1XR1, TBL2, TBL3, TBP, TCERG1, TCF12, TCP1, TCP11L1, TEC, TECR, TELO2, TESK1, TESK2, TEX10, TEX264, TF, TFPT, TFRC, TGFBR1, TGFBR2, TGM1, TGM3, THAP12, THEMIS, THNSL1, THOC3, THRAP3, TIMM44, TIMM50, TIPRL, TKT, TLE3, TLE5, TLN1, TM7SF2, TM9SF2, TM9SF3, TMED1, TMED10, TMED2, TMED5, TMEM131L, TMEM147, TMEM165, TMEM263, TMEM33, TMLHE, TMPO, TMX1, TMX3, TNIK, TNK2, TNPO1, TNPO3, TOE1, TOP1, TOP2A, TOP2B, TOR1A, TP53RK, TPI1, TPM3, TPP1, TPP2, TPRKB, TRA2A, TRA2B, TRAF7, TRAP1, TRIM27, TRIM28, TRIM33, TRIP13, TRMT10C, TRMT2A, TROAP, TRPM1, TRRAP, TSC2, TSLIG3B, TSPYL2, TSR1, TTC14, TTC27, TTF1, TTK, TTN, TUBA4A, TUBB, TUBB3, TUBB4A, TUBG1, TUBGCP2, TUBGCP3, TUBGCP4, TUBGCP5, TUFM, TWNK, TXK, TXLNA, TXN, TXNRD1, TYK2, TYMS, TYRO3, U2AF1, U2AF2, U2SURP, UBA1, UBAC2, UBE2O, UBE3A, UBE3C, UBE4A, UBR1, UBR2, UBR4, UBR5, UBTF, UBXN11, UCHL5, UCK2, UCKL1, UGGT1, UHMK1, ULK1, ULK3, UNC119, UNC119B, UNC13D, UNC45A, UPF1, UQCRC2, URB1, URB2, URGCP, USP1, USP11, USP14, USP22, USP24, USP34, USP5, USP7, USP9X, UTP15, UTP20, VAC14, VANGL1, VARS1, VAT1, VAV1, VCP, VDAC1, VDAC2, VDAC3, VIM, VPS13C, VPS16, VPS18, VPS33A, VPS35, VPS41, VPS4A, VPS4B, VPS51, VWA8, WAPL, WARS1, WASHC4, WASHC5, WDR1, WDR12, WDR18, WDR26, WDR44, WDR48, WDR5, WDR6, WDR76, WDR77, WDR83, WEE1, WRNIP1, XAB2, XPO1, XPO5, XPO7, XPOT, XRCC3, XRCC5, XRCC6, YBX1, YBX3, YEATS4, YES1, YME1L1, YWHAB, YWHAE, YWHAG, YWHAH, YWHAQ, YWHAZ, ZAP70, ZC3H11A, ZCCHC8, ZDHHC13, ZDHHC18, ZFP91, ZFYVE26, ZKSCAN1, ZMYM1, ZNF146, ZNF264, ZNF281, ZNF316, ZNF460, ZNF628, ZNF644, ZNF669, ZRANB2, ZSCAN2, ZW10
Column: PMIC-26--s003.xlsx-Dasatinib_SPD60-gene_name; PMIC-26--s001.xlsx-Dasatinib_SPD60-gene_name

Genes (1479): AAAS, AAK1, AARS2, AASS, ABCB10, ABCC1, ABCD3, ABCE1, ABCF2, ABCG1, ABL1, ABL2, ACACA, ACAD10, ACAD11, ACAD8, ACADM, ACAP1, ACIN1, ACLY, ACOX1, ACP1, ACSF3, ACSL3, ACTL6A, ACTR2, ACTR6, ACVR1, ACVR1B, ACVR2B, ADA, ADAR, ADCK1, ADCK5, ADH5, ADK, AEBP1, AFF1, AFF2, AFF3, AFF4, AFG2A, AFG2B, AFG3L2, AGK, AHCTF1, AHSA1, AHSG, AIFM1, AIP, AKAP11, AKAP8L, AKT1, AKT2, ALB, ALDH18A1, ALDH1A1, ALDH1A2, ALDH1B1, ALDH3A2, ALG1, ALG3, ALYREF, AMFR, ANAPC1, ANAPC4, ANAPC5, ANAPC7, ANK3, ANKRD28, ANKRD44, ANO6, ANP32A, ANP32B, ANP32E, ANXA2, ANXA6, AP1G1, AP1M1, AP1S1, AP2M1, AP3B1, AP3D1, APEH, APOB, APRT, AQR, ARAF, ARCN1, ARF4, ARFGEF1, ARG1, ARHGEF1, ARHGEF2, ARID2, ARK2N, ARL1, ARL4C, ARMC6, ATAD2, ATAD3A, ATL3, ATM, ATP1A1, ATP2A2, ATP2A3, ATP2B4, ATP5F1A, ATP5F1B, ATP5F1C, ATP5MF, ATP5MG, ATP5PB, ATP5PD, ATP5PO, ATP6V1A, ATP6V1H, ATR, ATRX, ATXN10, AUP1, AURKA, AURKB, AURKC, AXDND1, AZGP1, AZI2, BAG2, BAZ1B, BBS2, BCAS2, BCKDHB, BCL11B, BDH1, BLK, BLMH, BMP2K, BMPR1A, BMPR2, BMS1, BNIP2, BOP1, BPTF, BRAF, BRD2, BRD4, BRSK1, BRSK2, BSG, BTAF1, BTK, BUB1, C1QBP, C2CD5, CAB39, CABLES1, CABLES2, CACYBP, CAD, CALCOCO2, CALR, CAMK1D, CAMK2D, CAMK2G, CAMK4, CAMKK2, CAND1, CAND2, CANX, CAP1, CAPN1, CARMIL2, CAT, CBFB, CCAR2, CCDC106, CCDC47, CCNA2, CCNB1, CCNB2, CCNC, CCNE1, CCNE2, CCNH, CCNI, CCNJL, CCNK, CCNQ, CCNT1, CCNT2, CCT2, CCT3, CCT4, CCT5, CCT6A, CCT7, CCT8, CD2BP2, CD3E, CD4, CDC123, CDC16, CDC23, CDC27, CDC37, CDC40, CDC42BPA, CDC45, CDC5L, CDC7, CDC73, CDIPT, CDK1, CDK10, CDK12, CDK13, CDK16, CDK17, CDK18, CDK19, CDK2, CDK4, CDK5, CDK6, CDK7, CDK8, CDK9, CDKL5, CEP192, CEP78, CETN3, CHD1L, CHD4, CHEK1, CHEK2, CHI3L2, CHP1, CHTF18, CHUK, CIAO1, CILK1, CISD1, CIT, CKS2, CLK1, CLK2, CLK3, CLK4, CLPB, CLPTM1L, CLPX, CLTC, CNOT1, CNP, COG1, COG2, COPA, COPB1, COPB2, COPG1, COPG2, COPS4, COQ8A, COQ8B, CORO1A, COXFA4, CPNE1, CPOX, CPSF1, CPSF3, CPT1A, CPVL, CRAMP1, CRNKL1, CRYBG1, CSE1L, CSK, CSNK1A1, CSNK1D, CSNK1E, CSNK1G1, CSNK1G2, CSNK1G3, CSNK2A1, CSNK2A2, CSNK2B, CSTA, CTCF, CTDSPL2, CTPS1, CTR9, CTSB, CTSC, CTSD, CTSG, CUL4A, CWC22, CXXC1, CYFIP2, DAP3, DAPK3, DARS1, DAXX, DAZAP1, DBF4, DCAF7, DCAF8, DCK, DCTN1, DCTPP1, DCXR, DDB1, DDOST, DDR1, DDX17, DDX24, DDX39A, DDX3X, DDX41, DDX5, DDX54, DDX6, DEK, DENND6A, DGKA, DGKE, DHCR24, DHCR7, DHPS, DHRS7B, DHX15, DHX30, DHX35, DHX38, DHX9, DIAPH1, DIMT1, DLAT, DMPK, DNAAF5, DNAH10, DNAJA1, DNAJA2, DNAJA3, DNAJB11, DNAJB6, DNAJC10, DNAJC13, DNAJC16, DNAJC7, DNAJC9, DNM2, DNPEP, DNTT, DOCK10, DOCK2, DOP1B, DPM1, DPYSL2, DSC1, DSG1, DSP, DSTYK, DTWD2, DYNC1H1, DYNC1I2, DYNC1LI1, DYNC1LI2, DYNLRB1, DYRK1A, DYRK1B, DYRK2, EBNA1BP2, ECH1, ECHDC1, ECI2, EDC4, EDEM3, EEF1D, EEF1G, EEF2, EFCAB14, EFTUD2, EI24, EIF2AK1, EIF2AK2, EIF2AK3, EIF2AK4, EIF2B4, EIF2S1, EIF2S2, EIF2S3, EIF3A, EIF3B, EIF3E, EIF3F, EIF3H, EIF3I, EIF3J, EIF3K, EIF3L, EIF3M, EIF4A1, EIF4A3, EIF5B, ELAVL1, ELOB, ELOC, ELOVL5, ELP1, ELP3, ENO1, EPHA1, EPHA3, EPHB2, EPHB6, EPHX2, EPRS1, ERAL1, ERAP1, ERAP2, ERCC2, ERGIC1, ERH, ERLEC1, ERLIN1, ERN1, ESYT2, EXOC2, EXOC3, EXOC4, FABP5, FADS2, FAF2, FAM110C, FAM117A, FAM117B, FAM120A, FAM120C, FAM222B, FAM53C, FANCD2, FANCI, FAR1, FARSA, FARSB, FASN, FASTKD1, FAT4, FBL, FBXO22, FBXO3, FDFT1, FECH, FER, FERMT3, FGFR1, FGFR3, FGR, FIBP, FIG4, FKBP8, FLG, FLG2, FLII, FLNA, FLNB, FLT1, FMNL1, FN3KRP, FNTB, FRG1, FRK, FRYL, FUBP1, FYN, G6PD, GAK, GALK1, GANAB, GAPDH, GAPVD1, GART, GATAD2A, GBE1, GBF1, GCAT, GCDH, GCN1, GEMIN4, GLCCI1, GLO1, GLUD1, GLUL, GMDS, GNA11, GNAQ, GNAS, GNB1, GNL1, GPI, GPN3, GRAMD1A, GRK2, GRK3, GSK3A, GSK3B, GSKIP, GSTP1, GTF2I, GTF3C1, GTF3C3, GTF3C5, GTPBP4, GYS1, H4C1, HACD3, HADHA, HADHB, HAGH, HAGHL, HASPIN, HAT1, HAUS5, HAX1, HCFC1, HDAC1, HDAC10, HDAC6, HDGFL2, HDHD3, HEATR1, HELLS, HERC2, HEXIM1, HINT1, HIPK1, HIPK2, HIPK3, HIRIP3, HLA-A, HLTF, HMGB1, HNRNPA0, HNRNPA2B1, HNRNPA3, HNRNPAB, HNRNPC, HNRNPD, HNRNPDL, HNRNPF, HNRNPH1, HNRNPH3, HNRNPK, HNRNPL, HNRNPM, HNRNPU, HNRNPUL2, HSD17B10, HSD17B11, HSD17B12, HSD17B4, HSP90AA1, HSP90AB1, HSP90B1, HSPA4, HSPA5, HSPA8, HSPA9, HSPB1, HSPD1, HSPH1, HTT, HUWE1, HYOU1, IARS1, ICMT, IDH2, IDH3A, IDH3B, IFI16, IFT122, IGF1R, IGF2R, IGLL1, IKBKB, IKBKE, ILF3, ILK, INO80E, INSR, INTS1, INTS11, INTS2, INTS4, INTS5, INTS7, INTS8, IPMK, IPO11, IPO4, IPO5, IPO7, IPO9, IQGAP1, IQGAP2, IRAK1, IRAK4, ISG15, ISOC1, ISOC2, ITGA4, ITGAL, ITK, ITPR2, JAK1, JAK2, JAK3, JMJD6, JUP, KARS1, KDM1A, KHDRBS1, KHSRP, KIAA0232, KIT, KLHL23, KLHL25, KMT2A, KNL1, KNTC1, KPLCE, KPNA2, KPNB1, KPRP, KRR1, KRT1, KRT10, KRT13, KRT14, KRT16, KRT17, KRT2, KRT31, KRT33B, KRT34, KRT4, KRT5, KRT6A, KRT77, KRT78, KRT85, KRT9, KSR1, KYAT3, L2HGDH, LACTB2, LARS1, LAS1L, LATS1, LATS2, LCK, LCP1, LDHA, LDHB, LEO1, LETM1, LGALS3BP, LIMK1, LIMK2, LIMS1, LLGL1, LMNB1, LNPEP, LPCAT1, LPCAT3, LRPPRC, LRRC40, LRRC59, LTA4H, LTN1, MACF1, MAD2L1, MADD, MAEA, MAGED1, MAGED2, MAGED4, MAGT1, MAIP1, MAP1S, MAP2K1, MAP2K2, MAP2K3, MAP2K4, MAP2K5, MAP2K6, MAP3K1, MAP3K10, MAP3K11, MAP3K12, MAP3K2, MAP3K20, MAP3K21, MAP3K3, MAP3K4, MAP3K5, MAP3K7, MAP3K9, MAP4K1, MAP4K2, MAP4K3, MAP4K4, MAP4K5, MAP7D1, MAPK1, MAPK11, MAPK14, MAPK3, MAPK6, MAPK7, MAPK8, MAPK9, MAPKAPK3, MAPKAPK5, MARK2, MARK3, MARK4, MARS1, MAST3, MAST4, MASTL, MATR3, MBOAT7, MCM2, MCM3, MCM3AP, MCM4, MCM5, MCM6, MCM7, MCRS1, MDH1, MDH2, MDN1, MED12, MED16, MED23, MELK, MERTK, METTL13, MIF, MINK1, MKNK1, MKNK2, MLH1, MMS19, MNAT1, MOB2, MOCS1, MOV10, MPDU1, MRPL37, MRPL47, MRPS10, MRPS15, MRPS2, MRPS21, MRPS22, MRPS23, MRPS27, MRPS28, MRPS35, MRPS7, MRPS9, MSH6, MSI2, MSL2, MSN, MTHFD1, MTHFD2, MTOR, MTR, MTREX, MYBBP1A, MYCBP2, MYEF2, MYH10, MYH9, MYL6, MYLK, MYO1G, MYO7B, MYO9B, NADSYN1, NAGK, NAMPT, NAP1L1, NAP1L4, NAT10, NCAPD3, NCAPG, NCAPG2, NCBP1, NCKAP1L, NCLN, NDUFA13, NDUFA5, NDUFA6, NDUFA9, NDUFS2, NDUFS3, NDUFS7, NDUFV1, NEK1, NEK2, NEK3, NEK4, NEK7, NEK9, NEU3, NF1, NFRKB, NFXL1, NIFK, NIPSNAP1, NISCH, NLK, NME4, NMRAL1, NOL9, NOLC1, NOM1, NONO, NOP56, NOP58, NPEPPS, NPM1, NQO1, NQO2, NRDE2, NSUN2, NTPCR, NTRK1, NUBP1, NUBP2, NUCLEOLIN, NUDC, NUDT1, NUDT14, NUDT5, NUMA1, NUP107, NUP133, NUP160, NUP188, NUP205, NUP210, NUP43, NUP85, NUP93, NUP98, NXF1, OAS2, OCIAD2, ORC3, OSBPL3, OSBPL8, OSGEP, OXSR1, P4HA1, P4HB, PAF1, PAICS, PAK4, PAK6, PARP1, PARP10, PARP14, PARP16, PARVG, PASK, PCBP1, PCBP2, PCCB, PCGF3, PCGF5, PCID2, PCNA, PDCD10, PDCD6, PDE12, PDE6D, PDE7A, PDHA1, PDHB, PDIA3, PDIK1L, PDPK1, PDS5A, PDS5B, PDXK, PEX1, PEX3, PFKL, PFKP, PFN1, PGAM5, PGK1, PGM3, PHB1, PHB2, PHGDH, PHKA2, PHKG1, PHKG2, PI4K2B, PIGK, PIGU, PIK3C2B, PIK3C3, PIK3R4, PIKFYVE, PIM1, PIM2, PIM3, PIP, PIP4K2A, PIP4K2B, PIP4K2C, PKM, PKMYT1, PKN1, PKN2, PKN3, PLEC, PLK1, PLK3, PLK4, PMS1, PNN, PNPLA6, POLD1, POLR2A, POLR2B, POLR2C, POLR2H, POP5, PPAN, PPIA, PPIE, PPIG, PPIL1, PPM1G, PPP1CA, PPP1R7, PPP2CA, PPP2R1A, PPP2R5D, PPP4C, PPP4R2, PPP4R3A, PPP4R3B, PPP6C, PPP6R1, PPP6R3, PPT1, PPTC7, PRDX1, PRDX3, PRDX6, PRKAA1, PRKAA2, PRKAB1, PRKAB2, PRKACA, PRKACB, PRKAG1, PRKAG2, PRKAR1A, PRKAR1B, PRKAR2B, PRKCA, PRKCB, PRKCD, PRKCE, PRKCG, PRKCH, PRKCQ, PRKD2, PRKD3, PRKDC, PRKG2, PRKX, PRMT1, PRMT5, PRP4K, PRPF19, PRPF31, PRPF38A, PRPF4, PRPF40A, PRPF6, PRPF8, PRSS3, PSAT1, PSMA1, PSMA4, PSMA5, PSMA6, PSMA7, PSMB1, PSMB2, PSMB3, PSMB4, PSMB6, PSMB8, PSMC1, PSMC2, PSMC3, PSMC4, PSMC5, PSMC6, PSMD1, PSMD11, PSMD12, PSMD13, PSMD14, PSMD2, PSMD3, PSMD6, PSME1, PSME3, PTCD3, PTDSS1, PTGES3, PTK2, PTK2B, PTPMT1, PTPRC, PTPRE, PXK, PYCR1, QARS1, QTRT2, RAB10, RAB14, RAB18, RAB1A, RAB1B, RAB2A, RAB5C, RAB6A, RAB7A, RABGGTA, RABL3, RACK1, RAD17, RAD21, RAF1, RALY, RAN, RANBP2, RANBP9, RARS1, RARS2, RASAL3, RASGRP1, RASSF2, RASSF4, RASSF5, RB1, RBBP4, RBM22, RBM39, RBM8A, RCC2, RCN2, RDH11, RER1, RFC1, RFC2, RFC3, RFC4, RFC5, RFT1, RHOG, RHOT1, RICTOR, RIF1, RING1, RIOK1, RIOK2, RIPK3, RNF169, RNF2, RNF213, RNGTT, RNH1, RO60, ROCK1, ROCK2, RPL11, RPL12, RPL23, RPL24, RPL30, RPLP2, RPN1, RPN2, RPS11, RPS12, RPS13, RPS14, RPS15A, RPS16, RPS18, RPS19, RPS20, RPS23, RPS27A, RPS28, RPS3, RPS3A, RPS4X, RPS5, RPS6, RPS6KA1, RPS6KA2, RPS6KA3, RPS6KA4, RPS6KA5, RPS6KB1, RPS6KB2, RPS9, RPSA, RPTOR, RRM2, RRP15, RSU1, RTF1, RTN4, RTTN, RUNX1, RUVBL1, RUVBL2, S100A8, S100A9, SACK1D, SACK1G, SACK1H, SAP18, SAP30BP, SART3, SBK1, SCAI, SCCPDH, SCFD1, SCFD2, SDF4, SDHA, SDHB, SEC13, SEC16A, SEC22B, SEC24C, SEC61A1, SELENOF, SEPTIN1, SEPTIN2, SEPTIN7, SEPTIN9, SERPINA1, SERPINB12, SF3B1, SF3B2, SF3B3, SFXN1, SFXN3, SFXN4, SGK3, SGPL1, SHCBP1, SIK2, SIK3, SIRT3, SKIC3, SKP1, SKP2, SLC16A1, SLC1A5, SLC25A1, SLC25A10, SLC25A11, SLC25A12, SLC25A13, SLC25A19, SLC25A22, SLC25A3, SLC25A4, SLC25A40, SLC25A5, SLC25A6, SLC27A4, SLC2A1, SLC3A2, SLC4A4, SLC7A5, SLFN5, SLK, SMARCA4, SMARCA5, SMARCAD1, SMARCC1, SMARCD1, SMC1A, SMC2, SMC3, SMC4, SNRK, SNRNP200, SNRNP40, SNRNP70, SNRPA, SNRPA1, SNRPC, SNRPD1, SNRPD2, SNRPD3, SNRPE, SNRPF, SNU13, SNW1, SOAT1, SOD1, SON, SORT1, SPG11, SPTAN1, SPTBN1, SPTLC1, SPTLC2, SQOR, SRC, SRCAP, SRP14, SRP72, SRP9, SRPK1, SRPK2, SRPRB, SRRM2, SRSF1, SRSF10, SRSF3, SRSF4, SRSF5, SRSF6, SRSF7, SRSF9, SSBP1, SSR1, SSR4, SSRP1, STAU2, STIM1, STIP1, STK10, STK11, STK16, STK17A, STK17B, STK26, STK3, STK32B, STK33, STK35, STK36, STK38, STK38L, STK39, STK4, STOML2, STRADA, STRADB, STT3A, STT3B, SUCLA2, SUCLG1, SUCLG2, SUGP2, SUPT16H, SUPT6H, SURF4, SYK, TAF1A, TAF1B, TAF1C, TANK, TAOK1, TAOK2, TAOK3, TAP1, TAP2, TARBP1, TARDBP, TARS2, TASOR, TBC1D15, TBC1D7, TBCD, TBK1, TBKBP1, TBL1XR1, TCERG1, TCF12, TCP1, TCP11L1, TEC, TECR, TELO2, TESK1, TESK2, TEX10, TEX264, TFPT, TFRC, TGFBR1, TGFBR2, TGM3, THAP12, THEMIS, THOC3, THRAP3, TIMM13, TIMM44, TIMM50, TKT, TLE3, TLE5, TLN1, TM7SF2, TM9SF2, TM9SF3, TMED10, TMED5, TMEM165, TMEM33, TMX1, TMX3, TNIK, TNK2, TNPO1, TNPO3, TOE1, TOP1, TOP2A, TOP2B, TP53RK, TPI1, TPP1, TPRKB, TRA2A, TRA2B, TRAP1, TRIM28, TRIM33, TRIP13, TRMT10C, TRMT2A, TROAP, TRRAP, TSC2, TSR1, TTC14, TTC27, TTF1, TTK, TUBA4A, TUBB, TUBB3, TUBB4A, TUBG1, TUBGCP2, TUBGCP3, TUBGCP5, TUFM, TXK, TXLNA, TXN, TXNRD1, TYK2, TYMS, TYRO3, U2AF1, U2AF2, U2SURP, UBA1, UBE3A, UBE4A, UBR1, UBR2, UBR4, UBR5, UBTF, UCHL5, UCK2, UGGT1, UHMK1, ULK1, ULK3, UNC119, UNC119B, UNC13D, UNC45A, UPF1, UQCRC2, URB1, URB2, USP11, USP14, USP22, USP24, USP9X, VAC14, VARS1, VAT1, VAV1, VCP, VDAC1, VDAC3, VIM, VPS13C, VPS16, VPS33A, VPS4A, VPS51, VTN, VWA8, WAPL, WASHC4, WASHC5, WDR1, WDR12, WDR26, WDR44, WDR48, WDR5, WDR6, WDR77, WDR83, WEE1, WRNIP1, XAB2, XPO1, XPO5, XPO7, XPOT, XRCC3, XRCC5, XRCC6, YEATS4, YES1, YME1L1, YWHAB, YWHAE, YWHAG, YWHAH, YWHAQ, YWHAZ, ZAP70, ZCCHC8, ZMYM1, ZNF146, ZNF316, ZNF460, ZNF627, ZNF669, ZW10
Column: PMIC-26--s003.xlsx-Dasatinib_SPD100-gene_name; PMIC-26--s001.xlsx-Dasatinib_SPD100-gene_name

Paper: PMC13816495 (part 2 of 3)
